Paper: PMC11825773
Source: Rummagene, which extracts columns of genes from supplementary tables. Genes are given as human symbols even where the study used another organism, and not in the table's order.

Column: 41598_2025_89946_MOESM1_ESM.docx-0-S_vs_SS_down
Genes (12): PAK3, PIK3CA, CD8A, CXCL12, CLDN2, MAP2K7, OCLN, PIK3R3, CLDN22, MAPK3, NFATC2, PRKCA

Column: 41598_2025_89946_MOESM1_ESM.docx-0-S_vs_HC_up
Genes (13): MAPK10, PIK3CA, RPS6KB1, PIK3CD, GAB2, CBL, GSK3B, ARHGEF7, KRAS, MAPK14, CRK, WASF2, VAV3

Column: 41598_2025_89946_MOESM1_ESM.docx-0-SS_vs_HC_up
Genes (22): SMAD2, PIK3CA, KRAS, ARHGAP5, ROCK2, GSK3B, ARHGEF7, IL2RG, TGFBR1, MAPK14, TRAF6, GRB2, TXNIP, MAVS, CTNND1, MAPK10, NOD1, TRAF3IP2, SMAD4, CBL, GNAO1, BCL2L1
